Paper: PMC4459149
Source: Rummagene, which extracts columns of genes from supplementary tables. Genes are given as human symbols even where the study used another organism, and not in the table's order.

Column: srep11076-s1.doc-1-Gene
Caption: Supplementary Information
Genes (7): NDUFV2, NDUFS2, NDUFS3, NDUFS1, NDUFS7, NDUFV1, NDUFS8
